Paper: PMC4430703 (part 2 of 4)
Source: Rummagene, which extracts columns of genes from supplementary tables. Genes are given as human symbols even where the study used another organism, and not in the table's order.

Column: leu2014331x11.xlsx-Sup_Table_S9-DEXSeq_MTvsCON-GeneID
Caption: Click here for additional data file
Genes (1732): AAMP, ABAT, ABCA1, ABCA7, ABCB6, ABCB8, ABCB9, ABCC5, ABCF3, ABHD17A, ABL1, ABR, ABTB1, ACAD8, ACADM, ACADVL, ACOX1, ACP6, ACSBG1, ACSF3, ACSL1, ACSS1, ACSS2, ACTR3, ADAM8, ADAP1, ADAP2, ADAR, ADGRA3, ADGRE2, ADH5, ADM5, AFF1, AFF2, AGFG2, AGO3, AGPAT3, AGTPBP1, AHCYL1, AHI1, AIFM3, AKAP1, AKAP12, AKAP13, AKAP9, AKNA, AKR1C1, AKT1, AKT2, ALAD, ALDH3B1, ALG13, ALKBH5, ALPK1, AMOTL1, AMPD2, AMY2B, AMZ2, ANAPC2, ANAPC5, ANAPC7, ANGPT1, ANGPTL4, ANK1, ANKH, ANKIB1, ANKRD11, ANKRD13D, ANKRD17, ANKRD28, ANKRD36, ANKRD39, ANKRD55, ANKS1A, ANKS6, ANKZF1, ANO9, ANPEP, ANXA5, AOPEP, AP1G2, AP1S2, AP2A1, AP3B1, AP3D1, AP4S1, AP5M1, AP5Z1, APAF1, APBB3, APEX1, APH1A, APLP2, APOC1, APPL2, ARAP1, ARF1, ARFIP1, ARFIP2, ARHGAP31, ARHGAP45, ARHGAP9, ARHGDIA, ARHGEF2, ARHGEF40, ARHGEF7, ARID1A, ARIH1, ARL1, ARMC10, ARMC8, ARMCX4, ARMH1, ARMH4, ARPC2, ASPA, ASPSCR1, ATAD3B, ATP11B, ATP11C, ATP13A2, ATP13A3, ATP1B3, ATP2A2, ATP2A3, ATP2B4, ATP2C1, ATP5F1A, ATP5MC2, ATP6V0B, ATP6V0D1, ATP6V0D2, ATP6V1B2, ATP8B2, ATXN2, ATXN2L, AUP1, AURKAIP1, AURKB, AZIN1, AZU1, BABAM1, BABAM2, BAIAP2, BAP1, BAZ2A, BBC3, BBS1, BCAS3, BCL2L1, BCL2L12, BCL2L2, BFAR, BID, BIN2, BIN3, BLCAP, BLTP1, BMF, BMP1, BMS1, BOD1L1, BRAT1, BRD1, BRD9, BRF1, BRME1, BRWD1, BST1, BTN2A1, BTN3A2, BUB3, BUD23, C11orf58, C19orf25, C19orf33, C1QA, C1QTNF3, C1QTNF4, C1S, C1orf35, C2CD5, C2orf68, C3orf62, C6orf120, C8orf33, C8orf58, CA1, CA5B, CABIN1, CACNB1, CACTIN, CALM1, CALR, CAMKK2, CAPN1, CAPRIN1, CAPRIN2, CARD19, CARS2, CASC3, CAST, CASTOR1, CBFA2T2, CBX2, CC2D1A, CC2D1B, CCAR2, CCDC138, CCDC174, CCDC66, CCDC88A, CCDC91, CCDC97, CCL28, CCNL1, CCT2, CCT6A, CD151, CD163, CD177, CD180, CD44, CD55, CD59, CDC34, CDCA3, CDH1, CDH13, CDK10, CDK16, CDK20, CDK4, CENATAC, CENPC, CENPK, CENPL, CENPU, CEP104, CEP120, CEP41, CEP95, CERS2, CERS4, CES4A, CFAP20, CFH, CHD3, CHEK1, CHERP, CHORDC1, CHRDL1, CHST12, CHTF18, CHUK, CIAO1, CIAPIN1, CIRBP, CISH, CIZ1, CKAP2, CLASP1, CLASP2, CLDND1, CLEC1B, CLHC1, CLINT1, CLK3, CLN3, CLN6, CLOCK, CLPTM1, CLTA, CLTC, CLUH, CMTM2, CMTM3, CNBP, CNDP2, CNN2, CNN3, CNOT1, CNOT11, CNOT2, CNOT9, CNP, CNTRL, CNTROB, COA1, COA4, COBLL1, COG4, COG5, COL1A2, COL24A1, COL4A2, COLQ, COMMD3-BMI1, COPA, COPE, COPG1, COQ4, CORO1A, CORO7-PAM16, COX4I1, CPPED1, CPSF6, CPSF7, CR1L, CRAMP1, CREB1, CRELD1, CREM, CRHBP, CRISP3, CRNKL1, CRTAP, CRTC1, CRY1, CRYBG1, CRYGS, CS, CSDE1, CSF1R, CSNK1A1, CSNK1D, CSNK1E, CSNK1G2, CSNK2A1, CSNK2A2, CTBS, CTDSP1, CTDSP2, CTNNB1, CTNNBL1, CTNND1, CTSA, CTSB, CTSC, CTSD, CTSH, CTSL, CTSS, CTSZ, CUL3, CUX1, CXCR4, CXXC1, CYB561, CYB561D1, CYBA, CYC1, DAGLB, DAPP1, DBNL, DBP, DCAF11, DCAF13, DCAF15, DCAF16, DCAF8, DCBLD2, DCP1B, DCP2, DCTD, DCTN1, DCTN6, DCXR, DDB1, DDX18, DDX19A, DDX39A, DDX41, DDX51, DDX56, DELE1, DENND3, DENND4B, DENND6A, DENND6B, DESI1, DGCR8, DHDDS, DHX15, DHX34, DHX36, DHX37, DIP2A, DIS3L, DIS3L2, DLGAP4, DLST, DMAC2, DMAP1, DMTF1, DMTN, DNAAF3, DNAJA4, DNAJB2, DNAJB6, DNAJC13, DNAJC2, DNAJC21, DNAJC8, DND1, DNM2, DNPEP, DOCK10, DOCK11, DOCK5, DOCK7, DPH2, DRAXIN, DRG2, DROSHA, DST, DSTYK, DTNA, DTNBP1, DUS1L, DUS3L, DVL3, DYNC1H1, DYNLL1, DYNLT2B, E2F4, E4F1, ECHDC2, EDF1, EEF1A1, EFCAB13, EFHD2, EHD1, EHMT1, EI24, EIF1, EIF2B4, EIF2B5, EIF3B, EIF3D, EIF3G, EIF4EBP3, EIF4G1, EIF5, EIF5A, ELAVL1, ELK1, ELMO1, ELP5, EMC1, EMD, EMID1, EML4, EMP3, ENG, ENGASE, ENO3, ENOSF1, ENSA, ENTPD6, ENY2, EP400, EPB41L2, EPB41L3, EPB42, EPC1, EPHA1, EPN3, ERGIC2, ERGIC3, ERLEC1, ERN1, ERVK3-1, ESPN, ESYT1, ETF1, ETFA, ETFDH, ETV5, ETV6, EWSR1, EXOC3L4, EXOC7, EXOSC10, EZH1, FAABTP, FADS3, FAM110B, FAM168A, FAM199X, FAM219B, FANCD2, FANCI, FARP1, FBRS, FBRSL1, FBXL4, FBXO11, FBXO40, FBXO7, FBXW2, FBXW5, FCSK, FDFT1, FDPS, FDXR, FERMT3, FES, FGD4, FHDC1, FHIP1B, FHIT, FHOD1, FKBP1B, FKBP1C, FKBP2, FKBP3, FKBP5, FKBP8, FLII, FLNA, FMC1, FMNL1, FMNL3, FMR1, FNBP1, FNTB, FOXJ2, FOXK2, FOXP1, FOXP4, FOXRED1, FPGS, FPGT, FRA10AC1, FRMD4B, FRY, FSCN1, FSTL1, FUBP1, FURIN, FUS, FXR2, FYN, FZR1, G3BP1, G6PD, GABARAPL1, GADD45A, GANC, GAPDH, GBA2, GBP4, GCC2, GCH1, GCLC, GCN1, GDI2, GET4, GFUS, GGA1, GGCX, GIGYF2, GLA, GLI4, GLRB, GNAI1, GNAS, GNB2, GNL3, GNS, GOLGA1, GOLGA4, GOLGA8A, GPAM, GPATCH2L, GPBP1L1, GPR146, GPRC5C, GPS1, GPS2, GPX1, GPX4, GPX7, GRINA, GRIPAP1, GRK2, GRK3, GRN, GSAP, GSDMD, GSE1, GSK3A, GSKIP, GSTM2, GSTP1, GTF3C1, GTPBP4, GTSE1, GUF1, GUK1, GYPB, HACL2, HARS2, HAUS2, HAX1, HBG1, HBP1, HBS1L, HCFC2, HDAC1, HDAC6, HDAC7, HDLBP, HECTD1, HECTD3, HERC4, HERPUD1, HGS, HGSNAT, HIF1AN, HINT2, HIPK3, HK1, HK2, HK3, HLA-C, HLA-DPA1, HLA-DPB1, HLCS, HMBOX1, HMBS, HMG20A, HMG20B, HMGB1, HMGN2, HNRNPA1, HNRNPA2B1, HNRNPA3, HNRNPC, HNRNPD, HNRNPL, HNRNPUL2, HPS4, HSBP1L1, HSF1, HSH2D, HSPA1B, HSPD1, HSPH1, HTRA3, HTT, HUWE1, HYAL3, HYPK, ICA1, IDH3A, IDH3G, IFFO1, IFI44L, IFITM1, IFT122, IFT172, IFT74, IFT88, IFTAP, IGDCC4, IGF2BP2, IKZF1, IL1B, IL9R, ILF3, IMMP1L, IMPDH2, INF2, INO80C, INO80D, INPP5D, INPP5J, INPP5K, INSIG1, INTS1, INTS6, INTU, IREB2, IRF2BP2, IRF3, IRGQ, ISCU, ISYNA1, ITFG2, ITGAV, ITGAX, ITPR1, ITPRID2, IVNS1ABP, JARID2, JMJD8, KANSL3, KAT5, KATNB1, KAZN, KCNAB1, KCNAB2, KCNH2, KCNMA1, KCNN4, KCTD20, KDM1A, KDM2A, KDM3B, KDM5C, KDM6B, KHNYN, KIF13B, KIF16B, KIF22, KIF23, KIF3B, KIF9, KLC1, KLF4, KMO, KMT2A, KMT2C, KNTC1, KPNB1, KRIT1, KSR1, LACTB, LAMP1, LAMP2, LAPTM4A, LDB1, LDLRAD4, LETM1, LGALS12, LGALS3, LGALS8, LGMN, LIAT1, LIG1, LILRA6, LIMD2, LMBR1L, LMF2, LMNA, LMO4, LNPEP, LNPK, LOC124903372, LONP1, LONP2, LONRF2, LOX, LPCAT1, LPCAT3, LPGAT1, LRCH1, LRP1, LRRC14, LRRC28, LRRC41, LRRFIP2, LRRK1, LRSAM1, LTBP3, LTV1, LUC7L, LY6G5B, LYL1, M6PR, MACROD1, MAD2L2, MADD, MAEA, MAFG, MAGI3, MAMDC4, MAP1S, MAP2K2, MAP2K3, MAP3K7, MAP4K1, MAPK12, MARCHF5, MARK3, MARS1, MATR3, MBD1, MBD4, MCAT, MCCC1, MCF2L, MCM3AP, MCM5, MCM7, MCRS1, MED13L, MED15, MED25, MEGF6, MEIOC, MELTF, METAP1, METAP2, METTL1, METTL15, METTL3, MEX3A, MFAP3, MGAT1, MGAT4B, MGP, MGRN1, MIB2, MICAL2, MICALL1, MICALL2, MICOS10, MIDEAS, MIMS2, MINDY4, MINK1, MLLT1, MMP15, MMS19, MMS22L, MNT, MOB3C, MOB4, MON2, MORF4L1, MPHOSPH10, MPP1, MPV17, MRNIP, MRPL32, MRPL37, MRPL38, MRPL55, MRPS27, MRPS31, MRPS5, MS4A6A, MS4A6E, MT1E, MTA2, MTCH1, MTCH2, MTERF2, MTF2, MTHFD1L, MTHFR, MTMR14, MTMR4, MTO1, MTOR, MTR, MUS81, MUSTN1, MX1, MXD4, MYADM, MYCBP2, MYH10, MYL12A, MYL6, MYO15B, MYO16, MYO1C, MYO1F, MYO1G, MYO9A, MYO9B, MZB1, NAA10, NABP1, NAF1, NAGK, NANOS1, NAP1L1, NAP1L4, NAPA, NAPEPLD, NARF, NARS1, NARS2, NASP, NAT9, NAV1, NBEAL2, NBR1, NCAPH2, NCBP1, NCLN, NCOR1, NCOR2, NCSTN, NDFIP1, NDUFA10, NDUFA11, NDUFB1, NDUFS7, NDUFV1, NDUFV3, NECAB1, NECAB3, NELFCD, NETO2, NFATC1, NFIX, NFKB2, NGLY1, NHLRC2, NICN1, NINJ1, NLRP3, NME1, NME4, NME8, NOC2L, NOL11, NOL8, NOP2, NOP58, NPIPA8, NPLOC4, NPM1, NR1H3, NR4A1, NRN1L, NSD2, NSMF, NSUN4, NSUN5, NT5C, NT5DC2, NTN5, NUBP2, NUCB1, NUDC, NUDT4, NUMA1, NUP133, NUP54, NUP58, NUP85, NUP93, NUP98, NUTM2A, NXN, NXPE3, OAS3, OAZ1, OBSCN, OBSL1, ODF2, ODF2L, ODR4, OGA, OGN, ONECUT2, OPHN1, ORAI2, ORMDL1, OSBP2, OSBPL6, OSBPL9, OTUB1, OTUD3, OVCA2, OXNAD1, P4HB, PABPC1, PABPC4, PACRGL, PAF1, PAM, PANK4, PAPLN, PAPOLA, PAPOLG, PARP11, PARVB, PARVG, PASK, PATJ, PATL1, PATZ1, PAXIP1, PCM1, PCNT, PCNX2, PCNX3, PCNX4, PCSK7, PDCD2, PDCD5, PDCD6IP, PDE12, PDE1B, PDE3B, PDE4DIP, PDGFRA, PDK4, PDXDC1, PDXK, PEDS1, PER3, PFAS, PFKFB3, PFKL, PFKP, PFN1, PGAP2, PGK1, PGR, PGS1, PHACTR1, PHF14, PHF20, PHF3, PHKB, PHKG2, PHYH, PI4KA, PIAS2, PICALM, PIEZO1, PIGA, PIGL, PIK3R5, PIM1, PIP4K2C, PIP4P1, PISD, PITPNA, PITPNB, PITRM1, PJVK, PKM, PKP4, PLA2G6, PLAA, PLAGL1, PLCB2, PLCXD2, PLD1, PLD3, PLEK2, PLEKHA2, PLEKHB2, PLEKHG5, PLEKHJ1, PLEKHM2, PLOD3, PLP2, PLPBP, PLPP5, PLSCR1, PLXNB2, PLXNC1, PMF1-BGLAP, PML, PMPCA, PMPCB, PNISR, POFUT4, POLD2, POLE, POLE2, POLE3, POLL, POLR1B, POLR2A, POLR2B, POLR3E, POLR3H, POMGNT1, POMZP3, PPAN, PPCDC, PPFIBP2, PPIA, PPM1B, PPM1G, PPP1CB, PPP1R12C, PPP1R9B, PPP2CA, PPP2R5C, PPP4C, PPP4R1, PPP5C, PPP6R1, PPT2, PPWD1, PQBP1, PRC1, PRCC, PRDM11, PREX1, PRICKLE3, PRIM1, PRKAB1, PRKAR1B, PRKCSH, PRMT2, PRPF38A, PRPF38B, PRPF39, PRPF40A, PRPF8, PRR13, PRRC2C, PSD, PSEN1, PSMA3, PSMB4, PSMC2, PSMC4, PSMC5, PSMD1, PSMD11, PSMD2, PSME4, PSMG2, PSPC1, PSTPIP2, PTCD3, PTCH2, PTGES2, PTH2R, PTPN6, PTPN7, PTPRCAP, PTPRD, PTPRJ, PTPRM, PTPRS, PTTG1IP2, PUF60, PUM1, PVRIG, PYM1, QKI, QPRT, QRICH1, QSER1, QTRT1, R3HDM4, RAB11FIP3, RAB20, RAB3IL1, RAB5C, RABEP2, RABGEF1, RABGGTA, RAC2, RACK1, RAD23A, RAD23B, RALGAPA2, RALGAPB, RALGDS, RAN, RANBP10, RANBP2, RAP1A, RAPGEF1, RARA, RARS1, RASL10A, RASSF1, RB1, RBBP7, RBCK1, RBKS, RBM10, RBM12, RBM14, RBM17, RBM19, RBM23, RBM25, RBM26, RBM33, RBM44, RBM47, RBM4B, RBM5, RBMX, RBPJ, RBX1, RC3H1, RCHY1, RCN1, RCOR3, RDH11, REC8, REEP4, RELA, RELT, RENBP, REPIN1, REPS2, RER1, RERE, REX1BD, REXO2, REXO4, RFC2, RFK, RFNG, RFXANK, RGMB, RGS12, RGS18, RIC1, RIMKLB, RIN3, RIOK3, RIPOR1, RIPOR3, RMDN3, RMND5B, RMP64, RNASEK, RNASET2, RNF10, RNF103, RNF123, RNF125, RNF141, RNF166, RNF213, RNF216, RNF220, RNF34, RNF40, RNF44, RNF5, RNH1, RNPEPL1, RNPS1, ROR2, RPAP1, RPGR, RPL15, RPL23, RPL24, RPL27A, RPL31, RPL34, RPP30, RPRD1A, RPS15A, RPS28, RPS4X, RPS6KA3, RPS6KB2, RRBP1, RRP1, RRP12, RRP1B, RRP8, RSAD1, RSKR, RSL1D1, RTCB, RTN4, RUVBL2, RWDD4, RYR3, S1PR2, SACK1A, SACM1L, SAFB, SAMD4B, SAMM50, SAP30BP, SAR1B, SART3, SASH3, SAT1, SATB1, SAV1, SAXO4, SAXO6, SBF1, SBNO2, SCAF11, SCAMP5, SCAND1, SCART1, SCRT2, SEC13, SEC22C, SEC24C, SEC62, SEH1L, SEL1L3, SEMA4A, SEMA4C, SEMA4D, SENP6, SEPHS1, SEPTIN2, SEPTIN6, SERPINA1, SERPINB1, SERPINB2, SETD2, SF3A3, SF3B3, SFPQ, SFR1, SFSWAP, SFT2D1, SFXN3, SGSM2, SH2B3, SH3TC1, SHC1, SHKBP1, SIDT2, SIGLEC11, SIN3A, SIPA1L2, SIRT2, SKIC3, SLAMF7, SLC11A1, SLC11A2, SLC19A1, SLC22A15, SLC22A17, SLC23A2, SLC25A16, SLC25A35, SLC25A39, SLC25A4, SLC26A11, SLC29A1, SLC29A4, SLC2A11, SLC30A9, SLC35B1, SLC35D4, SLC35E2B, SLC37A4, SLC39A13, SLC39A4, SLC39A8, SLC43A2, SLC44A1, SLC44A2, SLC49A3, SLC4A1AP, SLC5A3, SLC68A1, SLC6A4, SLC6A8, SLC75A1, SLC7A5, SLC9A6, SLC9A8, SLC9B2, SLCO4A1, SLF2, SLTM, SMARCA4, SMARCC1, SMARCD3, SMARCE1, SMC1A, SMC1B, SMG1, SMG6, SMG9, SND1, SNF8, SNRNP200, SNRNP27, SNRNP70, SNRPA1, SNU13, SNURF, SNX13, SNX5, SOHLH2, SORT1, SOX6, SOX7, SPAG9, SPARC, SPG7, SPI1, SPIB, SPTA1, SPTB, SPTBN2, SQSTM1, SRC, SRPK1, SRRD, SRRM2, SRRM5, SRRT, SRSF11, SRSF7, SSH3, SSRP1, ST6GAL1, ST6GALNAC4, STAG1, STAG2, STARD3, STAT3, STAT6, STAU2, STIM1, STK11, STK25, STK3, STK32C, STK38, STMN1, STOM, STX7, STYX, SUDS3, SUGP1, SUGP2, SULT1A1, SUPT7L, SURF4, SUSD1, SYAP1, SYCP2, SYNE2, SYT3, SYTL1, TAF1C, TAF5L, TAF8, TAFA2, TAMM41, TANGO2, TAOK3, TARBP1, TARBP2, TASOR2, TBC1D20, TBC1D9, TCAF1, TCERG1, TCF12, TCF20, TCF25, TCF4, TCIRG1, TCOF1, TCP1, TDRD9, TELO2, TENT2, TENT5A, TES, TESK1, TESPA1, TEX10, TFB1M, TFDP1, TFE3, TFPI, TGFB1, TGFBRAP1, TGIF2, TGOLN2, TGS1, THBS1, THOC1, THOC2, THUMPD3, TIA1, TIAL1, TICRR, TIMD4, TIMM17B, TIMM44, TIMP1, TIMP3, TINF2, TIPE2, TLCD4, TLE1, TLE3, TLE5, TLK1, TLK2, TLN1, TM2D1, TM9SF3, TMBIM1, TMBIM6, TMC6, TMEM119, TMEM126B, TMEM127, TMEM14C, TMEM164, TMEM165, TMEM175, TMEM181, TMEM183A, TMEM201, TMEM208, TMEM214, TMEM218, TMEM248, TMEM259, TMEM35B, TMEM52B, TMEM8B, TMOD1, TNFRSF14, TNIK, TNIP2, TNK2, TNPO2, TNRC18, TNRC6A, TNRC6B, TNS1, TOM1, TOM1L2, TONSL, TOP1MT, TOP3A, TP53, TP53BP1, TPGS2, TPH1, TPM1, TPM3, TPP2, TPRG1L, TRA2B, TRABD, TRAK1, TRAP1, TRAPPC2L, TRIM14, TRIM25, TRIM28, TRIM35, TRIM61, TRIO, TRIP12, TRIP6, TRMT6, TRMT61A, TRNT1, TRRAP, TSC2, TSC22D3, TSEN54, TSPAN14, TSPAN3, TSPAN32, TTC1, TTC19, TTC3, TTC38, TTC4, TTC7A, TTLL12, TTLL3, TTYH3, TUBA8, TUBGCP3, TUBGCP4, TULP3, TUT4, TXNRD2, TYK2, TYMP, UBASH3A, UBE2B, UBE2D3, UBE2G2, UBE2J2, UBE2O, UBE2Q1, UBE3C, UBP1, UBXN1, UBXN6, UBXN7, UCHL3, UCHL5, UHRF2, ULK4, UMAD1, UNC13B, UPF1, UPP1, UQCC1, UROD, USE1, USO1, USP11, USP14, USP15, USP16, USP19, USP24, USP36, USP39, USP7, UTP25, UXS1, VAC14, VAMP2, VASP, VCAM1, VCP, VEGFA, VMA12, VMP1, VPS13D, VPS16, VPS33A, VPS35, VPS35L, VPS8, VSIG10, WASHC4, WBP2, WDR11, WDR12, WDR18, WDR20, WDR26, WDR36, WDR43, WDR45, WDR47, WDR6, WDR62, WDR73, WDR74, WDR83OS, WIPF1, WIPF2, WIPI2, WRAP73, WRN, WWP2, XAB2, XPO1, XPO6, XPO7, XPOT, XYLT2, YBX3, YIF1B, YIPF3, YIPF6, YKT6, YPEL5, YY1, YY2, ZBED6, ZBTB17, ZBTB24, ZBTB44, ZBTB46, ZBTB47, ZC3H18, ZC3H7B, ZCCHC2, ZCCHC7, ZCCHC9, ZDHHC23, ZEB2, ZFAND2B, ZFPM1, ZFYVE21, ZKSCAN7, ZMIZ2, ZMYM3, ZMYM4, ZNF124, ZNF174, ZNF177, ZNF195, ZNF212, ZNF236, ZNF266, ZNF268, ZNF333, ZNF334, ZNF382, ZNF384, ZNF385A, ZNF429, ZNF532, ZNF558, ZNF580, ZNF610, ZNF611, ZNF677, ZNF706, ZNF710, ZNF721, ZNF740, ZNF749, ZNF783, ZNF850, ZNF879, ZNF91, ZNG1E, ZRANB2, ZSWIM4, ZSWIM8, ZWINT, ZXDC, ZYX, ZZEF1

Column: leu2014331x11.xlsx-Sup_Table_S9-DEXSeq_MTvsCON-GeneName
Caption: Click here for additional data file
Genes (1746): AAMP, ABAT, ABCA1, ABCA7, ABCB6, ABCB8, ABCB9, ABCC5, ABCF3, ABHD17A, ABL1, ABR, ABTB1, ACAD8, ACADM, ACADVL, ACOX1, ACP6, ACSBG1, ACSF3, ACSL1, ACSS1, ACSS2, ACTR3, ADAM8, ADAP1, ADAP2, ADAR, ADGRA3, ADGRE2, ADH5, ADM5, AFF1, AFF2, AGFG2, AGO3, AGPAT3, AGTPBP1, AHCYL1, AHI1, AIFM3, AKAP1, AKAP12, AKAP13, AKAP9, AKNA, AKR1C1, AKT1, AKT2, ALAD, ALDH3B1, ALG13, ALKBH5, ALPK1, AMOTL1, AMPD2, AMY2B, AMZ2, ANAPC2, ANAPC5, ANAPC7, ANGPT1, ANGPTL4, ANK1, ANKH, ANKIB1, ANKRD11, ANKRD13D, ANKRD17, ANKRD28, ANKRD36, ANKRD39, ANKRD55, ANKS1A, ANKS6, ANKZF1, ANO9, ANPEP, ANXA5, AOPEP, AP1G2, AP1S2, AP2A1, AP3B1, AP3D1, AP4S1, AP5M1, AP5Z1, APAF1, APBB3, APEX1, APH1A, APLP2, APOC1, APPL2, ARAP1, ARF1, ARFIP1, ARFIP2, ARHGAP31, ARHGAP45, ARHGAP9, ARHGDIA, ARHGEF2, ARHGEF40, ARHGEF7, ARID1A, ARIH1, ARL1, ARMC10, ARMC8, ARMCX4, ARMH1, ARMH4, ARPC2, ASPA, ASPSCR1, ATAD3B, ATP11B, ATP11C, ATP13A2, ATP13A3, ATP1B3, ATP2A2, ATP2A3, ATP2B4, ATP2C1, ATP5F1A, ATP5MC2, ATP6V0B, ATP6V0D1, ATP6V0D2, ATP6V1B2, ATP8B2, ATXN2, ATXN2L, AUP1, AURKAIP1, AURKB, AZIN1, AZU1, BABAM1, BABAM2, BAIAP2, BAP1, BAZ2A, BBC3, BBS1, BCAS3, BCL2L1, BCL2L12, BCL2L2, BFAR, BID, BIN2, BIN3, BLCAP, BLTP1, BMF, BMP1, BMS1, BOD1L1, BRAT1, BRD1, BRD9, BRF1, BRME1, BRWD1, BST1, BTN2A1, BTN3A2, BUB3, BUD23, C11orf58, C19orf25, C19orf33, C1QA, C1QTNF3, C1QTNF4, C1S, C1orf35, C2CD5, C2orf68, C3orf62, C6orf120, C8orf33, C8orf58, CA1, CA5B, CABIN1, CACNB1, CACTIN, CALM1, CALR, CAMKK2, CAPN1, CAPRIN1, CAPRIN2, CARD19, CARS2, CASC3, CAST, CASTOR1, CBFA2T2, CBX2, CC2D1A, CC2D1B, CCAR2, CCDC138, CCDC174, CCDC66, CCDC88A, CCDC91, CCDC97, CCL28, CCL3L1, CCNL1, CCT2, CCT6A, CD151, CD163, CD177, CD180, CD44, CD55, CD59, CDC34, CDCA3, CDH1, CDH13, CDK10, CDK16, CDK20, CDK4, CENATAC, CENPC, CENPK, CENPL, CENPU, CEP104, CEP120, CEP41, CEP95, CERS2, CERS4, CES4A, CFAP20, CFH, CHD3, CHEK1, CHERP, CHORDC1, CHRDL1, CHST12, CHTF18, CHUK, CIAO1, CIAPIN1, CIRBP, CISH, CIZ1, CKAP2, CLASP1, CLASP2, CLDND1, CLEC1B, CLHC1, CLINT1, CLK3, CLN3, CLN6, CLOCK, CLPTM1, CLTA, CLTC, CLUH, CMTM2, CMTM3, CNBP, CNDP2, CNN2, CNN3, CNOT1, CNOT11, CNOT2, CNOT9, CNP, CNTRL, CNTROB, COA1, COA4, COBLL1, COG4, COG5, COL1A2, COL24A1, COL4A2, COLQ, COMMD3-BMI1, COPA, COPE, COPG1, COQ4, CORO1A, CORO7-PAM16, COX4I1, CPPED1, CPSF6, CPSF7, CR1L, CRAMP1, CREB1, CRELD1, CREM, CRHBP, CRIP1, CRISP3, CRNKL1, CRTAP, CRTC1, CRY1, CRYGS, CS, CSDE1, CSF1R, CSNK1A1, CSNK1D, CSNK1E, CSNK1G2, CSNK2A1, CSNK2A2, CTBS, CTDSP1, CTDSP2, CTNNB1, CTNNBL1, CTNND1, CTSA, CTSB, CTSC, CTSD, CTSH, CTSL, CTSS, CTSZ, CUL3, CUX1, CXCR4, CXXC1, CYB561, CYB561D1, CYBA, CYC1, CYFIP1, DAGLB, DAPP1, DBNL, DBP, DCAF11, DCAF13, DCAF15, DCAF16, DCAF8, DCBLD2, DCP1B, DCP2, DCTD, DCTN1, DCTN6, DCXR, DDB1, DDX18, DDX19A, DDX39A, DDX41, DDX51, DDX52, DDX56, DELE1, DENND3, DENND4B, DENND6A, DENND6B, DESI1, DGCR8, DHDDS, DHX15, DHX34, DHX36, DHX37, DIP2A, DIS3L, DIS3L2, DLGAP4, DLST, DMAC2, DMAP1, DMTF1, DMTN, DNAAF3, DNAJA4, DNAJB2, DNAJB6, DNAJC13, DNAJC2, DNAJC21, DNAJC8, DND1, DNM2, DNPEP, DOCK10, DOCK11, DOCK5, DOCK7, DPH2, DRAXIN, DRG2, DROSHA, DST, DSTYK, DTNA, DTNBP1, DUS1L, DUS3L, DVL3, DYNC1H1, DYNLL1, DYNLT2B, E2F4, E4F1, ECHDC2, EDF1, EEF1A1, EFCAB13, EFHD2, EHD1, EHMT1, EI24, EIF1, EIF2B4, EIF2B5, EIF3B, EIF3D, EIF3G, EIF4EBP3, EIF4G1, EIF5, EIF5A, ELAVL1, ELK1, ELMO1, ELP5, EMC1, EMD, EMID1, EML4, EMP3, ENG, ENGASE, ENO3, ENOSF1, ENSA, ENTPD6, ENY2, EP400, EPB41L2, EPB41L3, EPB42, EPC1, EPHA1, EPN3, ERGIC2, ERGIC3, ERLEC1, ERN1, ERVK3-1, ESPN, ESYT1, ETF1, ETFA, ETFDH, ETV5, ETV6, EWSR1, EXOC3L4, EXOC7, EXOSC10, EZH1, FAABTP, FADS3, FAM110B, FAM168A, FAM199X, FAM219B, FANCD2, FANCI, FARP1, FBRS, FBRSL1, FBXL4, FBXO11, FBXO40, FBXO7, FBXW2, FBXW5, FCSK, FDFT1, FDPS, FDXR, FERMT3, FES, FGD4, FHDC1, FHIP1B, FHIT, FHOD1, FKBP1B, FKBP1C, FKBP2, FKBP3, FKBP5, FKBP8, FLII, FLNA, FMNL1, FMNL3, FMR1, FNBP1, FNTB, FOXJ2, FOXK2, FOXP1, FOXP4, FOXRED1, FPGS, FPGT, FRA10AC1, FRMD4B, FRY, FSCN1, FSTL1, FUBP1, FURIN, FUS, FXR2, FYN, FZR1, G3BP1, G6PD, GABARAPL1, GADD45A, GANC, GAPDH, GBA2, GBP4, GCC2, GCH1, GCLC, GCN1, GDI2, GET4, GFUS, GGA1, GGCX, GGNBP2, GIGYF2, GLA, GLI4, GLRB, GNAI1, GNAS, GNB2, GNL3, GNS, GOLGA1, GOLGA4, GOLGA8A, GPAM, GPATCH2L, GPBP1L1, GPR146, GPRC5C, GPS1, GPS2, GPX1, GPX4, GPX7, GRINA, GRIPAP1, GRK2, GRK3, GRN, GSAP, GSDMD, GSE1, GSK3A, GSKIP, GSTM2, GSTP1, GTF3C1, GTPBP4, GTSE1, GUF1, GUK1, GYPB, HACL2, HARS2, HAUS2, HAX1, HBG1, HBP1, HBS1L, HCFC2, HDAC1, HDAC6, HDAC7, HDLBP, HECTD1, HECTD3, HERC4, HERPUD1, HGS, HGSNAT, HIF1AN, HINT2, HIPK3, HK1, HK2, HK3, HLA-C, HLA-DPA1, HLA-DPB1, HLCS, HMBOX1, HMBS, HMG20A, HMG20B, HMGB1, HMGN2, HNRNPA1, HNRNPA2B1, HNRNPA3, HNRNPC, HNRNPD, HNRNPL, HNRNPU, HNRNPUL2, HOMEZ, HPS4, HSBP1L1, HSF1, HSH2D, HSPA1B, HSPD1, HSPH1, HTRA3, HTT, HUWE1, HYAL3, HYPK, ICA1, IDH3A, IDH3G, IFFO1, IFI44L, IFITM1, IFT122, IFT172, IFT74, IFT88, IFTAP, IGDCC4, IGF2BP2, IKZF1, IL1B, IL9R, ILF3, IMMP1L, IMPDH2, INF2, INO80C, INO80D, INPP5D, INPP5J, INPP5K, INSIG1, INTS1, INTS6, INTU, IQCJ-SCHIP1, IREB2, IRF2BP2, IRF3, IRGQ, ISCU, ISYNA1, ITFG2, ITGAV, ITGAX, ITPR1, ITPRID2, IVNS1ABP, JARID2, JMJD8, KANSL3, KAT5, KATNB1, KAZN, KCNAB1, KCNAB2, KCNH2, KCNMA1, KCNN4, KCTD20, KDM1A, KDM2A, KDM3B, KDM5C, KDM6B, KHNYN, KIF13B, KIF16B, KIF22, KIF23, KIF3B, KIF9, KLC1, KLF4, KMO, KMT2A, KMT2C, KNTC1, KPNB1, KRIT1, KSR1, LACTB, LAMP1, LAMP2, LAPTM4A, LDB1, LDLRAD4, LETM1, LGALS12, LGALS3, LGALS8, LGMN, LIAT1, LIG1, LILRA6, LIMD2, LMBR1L, LMF2, LMNA, LMO4, LNPEP, LNPK, LONP1, LONP2, LONRF2, LOX, LPCAT1, LPCAT3, LPGAT1, LRCH1, LRP1, LRRC14, LRRC28, LRRC41, LRRFIP2, LRRK1, LRSAM1, LTB4R2, LTBP3, LTV1, LUC7L, LY6G5B, LYL1, M6PR, MACROD1, MAD2L2, MADD, MAEA, MAFG, MAGI3, MAMDC4, MAP1S, MAP2K2, MAP2K3, MAP3K7, MAP4K1, MAPK12, MARK3, MATR3, MBD1, MBD4, MCAT, MCCC1, MCF2L, MCM3AP, MCM5, MCM7, MCRS1, MED13L, MED15, MED25, MEGF6, MEIOC, MELTF, METAP1, METAP2, METTL1, METTL15, METTL3, MEX3A, MFAP3, MGAT1, MGAT4B, MGP, MGRN1, MIB2, MICAL2, MICALL1, MICALL2, MICOS10, MIDEAS, MIMS2, MINDY4, MINK1, MLLT1, MLLT6, MMP15, MMS19, MMS22L, MNT, MOB3C, MOB4, MON2, MORF4L1, MPHOSPH10, MPP1, MPV17, MRC1, MRNIP, MRPL32, MRPL37, MRPL38, MRPL55, MRPS21, MRPS27, MRPS31, MRPS5, MS4A6A, MS4A6E, MT-CO3, MT1E, MTA2, MTCH1, MTCH2, MTERF2, MTF2, MTHFD1L, MTHFR, MTMR14, MTMR4, MTO1, MTOR, MTR, MUS81, MUSTN1, MX1, MXD4, MYADM, MYCBP2, MYH10, MYL12A, MYL6, MYO15B, MYO16, MYO1C, MYO1F, MYO1G, MYO9A, MYO9B, MZB1, NAA10, NABP1, NAF1, NAGK, NANOS1, NAP1L1, NAP1L4, NAPA, NAPEPLD, NARF, NARS1, NARS2, NASP, NAT9, NAV1, NBEAL2, NBR1, NCAPH2, NCBP1, NCLN, NCOA4, NCOR1, NCOR2, NCSTN, NDFIP1, NDUFA10, NDUFA11, NDUFB1, NDUFB8, NDUFS7, NDUFV1, NDUFV3, NECAB1, NECAB3, NELFCD, NETO2, NFATC1, NFIX, NFKB2, NGLY1, NHLRC2, NICN1, NINJ1, NLRP3, NME1, NME4, NME8, NOC2L, NOL11, NOL8, NOP2, NOP58, NPEPL1, NPIPA7, NPIPA8, NPLOC4, NPM1, NR1H3, NR4A1, NRN1L, NSD2, NSMF, NSUN4, NSUN5, NT5C, NT5DC2, NTN5, NUBP2, NUCB1, NUDC, NUDT18, NUDT4, NUMA1, NUP133, NUP54, NUP58, NUP85, NUP93, NUP98, NUTM2A, NXN, NXPE3, OAS3, OAZ1, OBSCN, OBSL1, ODF2, ODF2L, ODR4, OGA, OGN, ONECUT2, OPHN1, ORAI2, ORMDL1, OSBP2, OSBPL6, OSBPL9, OTUB1, OTUD3, OVCA2, OXNAD1, P4HB, PABPC1, PABPC4, PACRGL, PAF1, PAM, PANK4, PAPLN, PAPOLA, PAPOLG, PARP11, PARVB, PARVG, PASK, PATJ, PATL1, PATZ1, PAXIP1, PCM1, PCNT, PCNX2, PCNX3, PCNX4, PCSK7, PDCD2, PDCD5, PDCD6IP, PDE12, PDE1B, PDE3B, PDE4DIP, PDGFRA, PDK4, PDXDC1, PDXK, PEDS1, PER3, PFAS, PFKFB3, PFKL, PFKP, PFN1, PGAP2, PGK1, PGR, PGS1, PHACTR1, PHF14, PHF20, PHF3, PHKB, PHKG2, PHYH, PI4KA, PIAS2, PICALM, PIEZO1, PIGA, PIGL, PIK3R5, PIM1, PIP4K2C, PIP4P1, PISD, PITPNA, PITPNB, PITRM1, PJVK, PKM, PKP4, PLA2G6, PLAA, PLAGL1, PLCB2, PLCXD2, PLD1, PLD3, PLEK2, PLEKHA2, PLEKHB2, PLEKHG5, PLEKHJ1, PLEKHM2, PLOD3, PLP2, PLPBP, PLPP5, PLSCR1, PLXNB2, PLXNC1, PMF1-BGLAP, PML, PMPCA, PMPCB, PNISR, POFUT4, POLD2, POLE, POLE2, POLE3, POLL, POLR1B, POLR2A, POLR2B, POLR3E, POLR3H, POMGNT1, POMZP3, PPAN, PPCDC, PPFIBP2, PPIA, PPM1B, PPM1G, PPP1CB, PPP1R12C, PPP1R9B, PPP2CA, PPP2R5C, PPP4C, PPP4R1, PPP4R3B, PPP5C, PPP6R1, PPT2, PPWD1, PQBP1, PRC1, PRCC, PRDM11, PREX1, PRICKLE3, PRIM1, PRKAB1, PRKAR1B, PRKCSH, PRMT2, PRPF38A, PRPF38B, PRPF39, PRPF40A, PRPF8, PRR13, PRRC2B, PRRC2C, PSD, PSEN1, PSMA3, PSMB4, PSMC2, PSMC4, PSMC5, PSMD1, PSMD11, PSMD2, PSME4, PSMG2, PSPC1, PSTPIP2, PTCD3, PTCH2, PTGES2, PTH2R, PTPN6, PTPN7, PTPRCAP, PTPRD, PTPRJ, PTPRM, PTPRS, PUF60, PUM1, PVRIG, PYM1, QKI, QPRT, QRICH1, QSER1, QTRT1, R3HDM4, RAB11FIP3, RAB20, RAB3IL1, RAB5C, RABEP2, RABGEF1, RABGGTA, RAC2, RACK1, RAD23A, RAD23B, RALGAPA2, RALGAPB, RALGDS, RAN, RANBP10, RANBP2, RAP1A, RAPGEF1, RARA, RARS1, RASL10A, RASSF1, RB1, RBBP7, RBCK1, RBKS, RBM10, RBM12, RBM14, RBM17, RBM19, RBM23, RBM25, RBM26, RBM33, RBM44, RBM47, RBM4B, RBM5, RBMX, RBPJ, RBX1, RC3H1, RCHY1, RCN1, RCOR3, RDH11, REC8, REEP4, RELA, RELT, RENBP, REPIN1, REPS2, RER1, RERE, REX1BD, REXO2, REXO4, RFC2, RFK, RFNG, RFXANK, RGMB, RGS12, RGS18, RIC1, RIMKLB, RIN3, RIOK3, RIPOR1, RIPOR3, RMDN3, RMND5B, RMP64, RNASEK, RNASET2, RNF10, RNF103, RNF123, RNF125, RNF141, RNF166, RNF213, RNF216, RNF220, RNF34, RNF40, RNF44, RNF5, RNH1, RNPEPL1, RNPS1, ROR2, RPAP1, RPGR, RPL15, RPL23, RPL24, RPL27A, RPL31, RPL34, RPP30, RPRD1A, RPS15A, RPS28, RPS4X, RPS6KA3, RPS6KB2, RRBP1, RRP1, RRP12, RRP1B, RRP8, RSAD1, RSKR, RSL1D1, RTCB, RTN4, RUVBL2, RWDD4, RYR3, S1PR2, SACK1A, SACM1L, SAFB, SAMD4B, SAMM50, SAP30BP, SAR1B, SART3, SASH3, SAT1, SATB1, SAV1, SAXO4, SAXO6, SBF1, SBNO2, SCAF11, SCAMP5, SCAND1, SCRT2, SEC13, SEC22C, SEC24C, SEC62, SEH1L, SEL1L3, SEMA4A, SEMA4C, SEMA4D, SENP6, SEPHS1, SERPINA1, SERPINB1, SERPINB2, SETD2, SF3A3, SF3B3, SFPQ, SFR1, SFSWAP, SFT2D1, SFXN3, SGSM2, SH2B3, SH3TC1, SHC1, SHKBP1, SIDT2, SIGLEC11, SIN3A, SIPA1L2, SIRT2, SKIC3, SLAMF7, SLC11A1, SLC11A2, SLC19A1, SLC22A15, SLC22A17, SLC23A2, SLC25A16, SLC25A35, SLC25A39, SLC25A4, SLC26A11, SLC29A1, SLC29A4, SLC2A11, SLC30A9, SLC35B1, SLC35D4, SLC35E2B, SLC37A4, SLC39A13, SLC39A4, SLC39A8, SLC43A2, SLC44A1, SLC44A2, SLC49A3, SLC4A1AP, SLC5A3, SLC68A1, SLC6A4, SLC6A8, SLC75A1, SLC7A5, SLC9A6, SLC9A8, SLC9B2, SLCO4A1, SLF2, SLTM, SMARCA4, SMARCC1, SMARCD3, SMARCE1, SMC1A, SMC1B, SMG1, SMG6, SMG9, SND1, SNF8, SNRNP200, SNRNP27, SNRNP70, SNRPA1, SNU13, SNURF, SNX13, SNX5, SOHLH2, SORT1, SOX6, SOX7, SPAG9, SPARC, SPG7, SPI1, SPIB, SPTA1, SPTB, SPTBN2, SQSTM1, SRC, SRPK1, SRRD, SRRM2, SRRM5, SRRT, SRSF11, SRSF7, SRSF8, SSH3, SSRP1, ST6GAL1, ST6GALNAC4, STAG1, STAG2, STARD3, STAT3, STAT6, STAU2, STIM1, STK11, STK25, STK3, STK32C, STK38, STMN1, STOM, STX7, STYX, SUDS3, SUGP1, SUGP2, SULT1A1, SUPT7L, SURF4, SUSD1, SYAP1, SYCP2, SYNE2, SYT3, SYTL1, TAF1C, TAF5L, TAF8, TAFA2, TAMM41, TANGO2, TAOK3, TARBP1, TARBP2, TASOR2, TBC1D20, TBC1D9, TCAF1, TCERG1, TCF12, TCF20, TCF25, TCF4, TCIRG1, TCOF1, TCP1, TDRD9, TELO2, TENT2, TENT5A, TES, TESK1, TESPA1, TEX10, TFB1M, TFDP1, TFE3, TFPI, TGFB1, TGFBRAP1, TGIF2, TGOLN2, TGS1, THBS1, THOC1, THOC2, THUMPD3, TIA1, TIAL1, TICRR, TIMD4, TIMM17B, TIMM44, TIMP1, TIMP3, TINF2, TIPE2, TLCD4, TLE1, TLE3, TLE5, TLK1, TLK2, TLN1, TM2D1, TM9SF3, TMBIM1, TMBIM6, TMC6, TMEM119, TMEM126B, TMEM127, TMEM14C, TMEM164, TMEM165, TMEM175, TMEM181, TMEM183A, TMEM201, TMEM208, TMEM214, TMEM218, TMEM248, TMEM259, TMEM35B, TMEM52B, TMEM8B, TMOD1, TNFRSF14, TNIK, TNIP2, TNK2, TNPO2, TNRC18, TNRC6A, TNRC6B, TNS1, TOM1, TOM1L2, TONSL, TOP1MT, TOP3A, TP53, TP53BP1, TPGS2, TPH1, TPM1, TPM3, TPP2, TPRG1L, TRA2B, TRABD, TRAK1, TRAP1, TRAPPC2L, TRIM14, TRIM25, TRIM28, TRIM35, TRIM61, TRIO, TRIP12, TRIP6, TRMT6, TRMT61A, TRNT1, TRRAP, TSC2, TSC22D3, TSEN54, TSPAN14, TSPAN3, TSPAN32, TTC1, TTC19, TTC3, TTC38, TTC4, TTC7A, TTLL12, TTLL3, TTYH3, TUBA8, TUBGCP3, TUBGCP4, TULP3, TUT4, TXNRD2, TXNRD3, TYK2, TYMP, UBASH3A, UBE2B, UBE2D3, UBE2G2, UBE2J2, UBE2O, UBE2Q1, UBE3C, UBP1, UBXN1, UBXN6, UBXN7, UCHL3, UCHL5, UHRF2, ULK4, UMAD1, UNC13B, UPF1, UPP1, UQCC1, UROD, USE1, USO1, USP11, USP14, USP15, USP16, USP19, USP24, USP36, USP39, USP7, UTP25, UXS1, VAC14, VAMP2, VASP, VCAM1, VCP, VEGFA, VMA12, VMP1, VPS13D, VPS16, VPS33A, VPS35, VPS35L, VPS8, VSIG10, WASHC4, WBP2, WDR11, WDR12, WDR18, WDR20, WDR26, WDR36, WDR43, WDR45, WDR47, WDR6, WDR62, WDR73, WDR74, WDR83OS, WIPF1, WIPF2, WIPI2, WRAP73, WRN, WWP2, XAB2, XPO1, XPO6, XPO7, XPOT, XYLT2, YBX3, YIF1B, YIPF3, YIPF6, YKT6, YPEL5, YY1, YY2, ZBED6, ZBTB17, ZBTB24, ZBTB44, ZBTB46, ZBTB47, ZC3H18, ZC3H7B, ZCCHC2, ZCCHC7, ZCCHC9, ZDHHC23, ZEB2, ZFAND2B, ZFPM1, ZFYVE21, ZKSCAN7, ZMIZ2, ZMYM3, ZMYM4, ZNF124, ZNF174, ZNF177, ZNF195, ZNF212, ZNF236, ZNF266, ZNF268, ZNF286A, ZNF333, ZNF334, ZNF382, ZNF384, ZNF385A, ZNF429, ZNF532, ZNF558, ZNF580, ZNF610, ZNF611, ZNF677, ZNF706, ZNF710, ZNF721, ZNF740, ZNF749, ZNF783, ZNF850, ZNF879, ZNF91, ZNG1E, ZRANB2, ZSWIM4, ZSWIM8, ZWINT, ZXDC, ZYX, ZZEF1
